Source: Rummagene, which extracts columns of genes from supplementary tables. Genes are given as human symbols even where the study used another organism, and not in the table's order.

Genes (7): SDK2, ARL5A, SNRPG, DHPS, NEDD1, MFAP1, SON
Column: embj0033-2623-sd20.xls-Sheet1-Gene

Paper: PMC4282572
